Paper: PMC10590130 (part 1 of 2)
Gene lists read by software from the paper's tables and supplementary files (Rummagene). Names were converted to human gene symbols, whatever the organism studied; row order is not kept.

Column: Table_2.XLSX-T0_CT_UpStream-Unnamed_2
Caption: Click here for additional data file
Genes (1683): IL37, ATM, CNTF, ZNF451, TCF4, CCN6, IQSEC1, ITIH2, KAT2A, EXOC8, HMMR, MYO6, SELENOS, DSP, ACVR1, NFKB1, CDKN1B, POU2F3, IGF2BP1, NTN4, CALCA, PRKCE, C3AR1, PPARD, KDM3B, SIM1, KLF6, DDR2, YAP1, KDELR1, SMARCA5, DSG3, CX3CL1, PPP1R13L, KDM1A, EGFL7, BCKDK, CDH2, JAG1, FOXO3, GBX2, MGAT5, HNRNPA2B1, SGF29, FAM3B, MTA2, FOLR1, EHMT1, THPO, DYSF, SGPP2, PIK3CD, AIRE, PELP1, FOXF2, PLCB1, RELB, MAPK9, OPA1, ACVR2A, SLC22A3, SNAI3, IL33, SEMA3A, ZIC5, SFN, CYBA, SYNJ1, P2RX4, EPAS1, PGD, PACS2, EFNA3, IL1A, HOXD3, APBB2, NR3C1, CTNNA1, RBM20, GAST, GATA4, PGAM5, TSC22D3, TGFB2, CX3CR1, SYNCRIP, VIPAS39, HDLBP, SNED1, ACOT8, SOST, OSBPL8, FSHR, SKIC2, RCAN1, GLIS2, KLK6, KCNE3, WASF3, ZNF224, EFNA5, FGFR2, LPL, SNCA, STING1, AP4E1, XBP1, CRTAP, CTNS, HDAC7, TMEM79, PHIP, PRNP, RYR3, HSPB3, SLC40A1, CD44, PTBP3, WDR77, CD14, COMMD9, TFAP2C, IHH, PCGF2, DNAJA4, LPA, TXNRD1, CCR2, VIM, DDX17, ITGAM, BRD7, ADGRV1, SCARB1, SKIL, HHEX, FAS, NR3C2, ITGBL1, NEIL2, MAP2K4, LDLR, IL17C, SMARCA4, OCRL, OTX2, RXFP2, ZBTB33, MDM2, IFRD1, MZF1, KDM5A, CCL5, BCL3, TLR4, PSMB11, NPR1, EPHB4, ISG15, MAPK8, ANGPT1, NFATC4, PTGS2, ZNF106, PCYT1A, NEDD9, ATIC, TCF3, BIRC3, CALCB, NGFR, LCP2, CTCF, NLRP2, FAT1, SUCNR1, UPF2, AGER, COMMD1, FRS2, HCAR1, CCN5, CARD14, TFRC, SOX4, PCSK9, EGLN3, TRAF6, NCOR1, RHO, F2R, PRDX2, CEBPA, COL10A1, SMAD5, COL1A1, GABARAPL2, IL6, GALNT6, HDAC1, STAT4, FTO, CTBP1, HBEGF, ALK, ANTXR2, ETV5, TWF2, FKBP5, PLCD1, APOE, FZD7, OGT, ANGPT2, SETD2, ZEB2, ADM, IRF1, MFAP5, SULF2, H1-2, TXN, DES, SNRPB, SPZ1, MAPT, IRS1, SCD, NR1I2, CNTN1, TSPAN17, PLK4, MRGPRX3, MBD2, FGF3, IFI16, LMO2, CUEDC2, NOCT, COMMD5, EFEMP1, SOX9, KL, SLPI, SIRT1, RTN3, ITGB6, GCG, ESRP2, B4GALNT1, SGPL1, SERPINE1, SCGB3A2, CREB1, ERCC3, BCR, REL, MED13, PLA2G2E, ID2, LGR4, RLN2, PTH1R, GHR, TWIST1, SMARCA2, CST5, TAF4B, CYP1B1, NR2F1, INSIG1, PTH, ADCYAP1, IKZF1, ABCA1, NR1H4, NOTCH2, LGALS3, GFI1, MSTN, LIF, ETS2, SIGLEC8, E2F3, ACKR1, TRIM2, TGFBR2, AGT, FXYD5, MYD88, GALNT3, HSP90AA1, RAC1, BTBD7, EIF2B5, TNIP1, HBB, RECQL, SPI1, ERF, HSPB8, PLAT, SMAD7, NOS2, IL17RA, ACO1, CDKN2B, TRIM28, GRIN1, RNF17, GAB2, SDHB, MMP8, BMP1, LBP, PSME3, IL17A, SNRNP70, LONP1, TNF, NCAM1, CCNC, NPAS3, IL22, HTT, PF4, PLG, VEGFA, CASR, PEMT, PDPK1, CDH4, ITGA11, RALA, LEF1, DRAP1, PKM, CLIC4, RANBP2, HOXC8, IL1RAP, SNAI2, HRAS, PIGA, ARID1A, CCND1, BMP10, FOXO4, HP, PAX5, ITGAV, GSE1, E2F1, WT1, SGTA, EDN1, FBN1, ALOX12, FAM120B, JAK2, UPF1, PROCR, CCL18, ETS1, EIF2A, IL12B, VEGFB, RBBP7, MCAM, GABARAP, NKX2-1, PDE4D, CBFB, PPP3CA, MEIS2, GATA2, NDRG1, PRKAA1, PDE4A, MTA1, NPM1, MAP3K12, GATA3, BMP7, SKI, ZNF202, GSK3A, SMAD4, TNFRSF11B, HDC, RBBP5, DACH1, ILF3, FOXP3, MET, ADAM17, REN, SENP1, CD40LG, CD40, BMP4, STK11, TPM3, PLK2, ADAMTS12, HNRNPU, PTCRA, C3, CAMK2G, FGF19, HR, CAT, HOXD10, PROC, CREB3, GATA1, PITX2, INSR, SMYD1, SOAT1, VDR, ADRB1, STXBP4, SNRPA, CASP8, PLEK2, BMI1, IDE, PTPRE, TFEB, STAT3, MKNK1, KLF4, TNFSF12, PTPN6, UCHL1, MAPK1, TSC1, KRAS, THAP11, SLC2A1, SELPLG, ADAMTS1, RETN, APC2, ADAM12, P2RY2, CHD1, FBXO42, IL1B, AKT2, DMRT1, ZBTB20, JAK1, TICAM1, THRAP3, PPARA, NBEAL2, NPAS1, ATF2, CCN4, CCKBR, C5AR1, MAPK10, TAF4, GPR174, TCF21, HOXA3, ID1, FGFR1, AGTR1, RPL39, ANXA1, BCAP31, HPN, TRPM2, ID3, IL1R2, SOD2, ALOX15, PTP4A1, LGALS3BP, NFYA, ARNT, MPO, SOX2, MYOD1, CD36, HOXC6, PPARG, MAP3K7, GLIS1, ITGA3, QPCT, NT5E, CLCA2, RUNX3, IL6ST, LDB1, FOXF1, BRD4, CD38, NDUFS4, NR1H3, IL1R1, AKAP12, PTPN1, TSKU, PALMD, NAT8, ADAM9, CTLA4, SPON1, HDGF, AOC3, IPMK, CLDN3, LAMA4, ECSIT, C1QA, HBG1, DMP1, NREP, SPDEF, ELF4, ENPP2, CXCL16, PRMT1, NRG1, BRAF, TAL1, BMPR2, CLU, TLL1, FGF1, GPD1, MITF, CUX2, AFAP1, PRRX1, SMG6, NEO1, AZGP1, IL9, LOXL1, LOXL2, SIM2, RGCC, TM7SF2, NOS3, FURIN, ZNF768, TGFBR1, ITGA2, KLHL42, PIN1, IGFBP4, APC, ELOVL3, GPX8, SLC52A1, SMAD9, SP100, WWTR1, MDK, RANBP10, PRKCA, SOX18, SIGIRR, CLCN3, STS, GJC1, CTNND1, C5, ELN, CSNK2A1, NET1, CALR, CLEC10A, PDCD10, IRF6, TREX1, RALBP1, SMARCB1, MFN1, ID4, TIMP3, MTA3, TWIST2, PFKFB3, BPIFB1, NFE2L1, NFE2L2, P2RX7, TAF10, RARRES2, ATF6, STAT5B, KDM8, HAT1, SELP, ECM1, GDF11, ERN1, FOXC2, ADGRF5, FBXW7, GRM5, FOXQ1, NR4A3, XPO1, RPTOR, INHBB, MMP2, ING2, SOD1, TIMP2, CAMP, TFE3, CYP2J2, MTTP, GFAP, FOS, PRKRA, IL11RA, DMD, RTN1, ARHGAP31, CALHM1, TPH2, TFEC, CDKN1A, NRXN1, KCNK2, NEUROG1, POFUT1, IRF4, FOXO1, HNF4A, S1PR1, FOXA2, LIPE, COP1, CBLL1, ONECUT1, PLN, IL23A, PPBP, EGR1, SYVN1, KDM4B, SPTLC2, ATP6AP2, CDK5, USP38, HOXA4, PLAUR, USP2, CEACAM1, ECD, PRKCB, CARM1, BDKRB2, TGFBR3, GRN, PLD1, FHL2, PTK2B, HOXA9, LASP1, PRDX1, FGFR4, SERPINH1, ABCB4, CDO1, SPARC, SP1, MDH1, MAFB, POSTN, SMO, MC4R, KLK5, PRKCQ, PSMD10, TRPM7, SUPT16H, TAF5, HDAC8, EDNRA, PMM2, IDH2, FXN, MMP11, HSPA4, STXBP3, HOXD13, EEF1D, LILRB1, SDCBP, CXCL3, PPM1A, STAT5A, ENAH, GDF15, SERPINC1, ERBB4, ADORA2B, IGF1R, ESRP1, CFTR, KDM6A, RTN2, PPP1R1A, MYB, PRDX4, MEMO1, PAK3, NEDD4, GPR15LG, HMOX1, PAF1, PDLIM2, LMNB1, HLTF, PDGFC, VTN, SLC30A5, CNR1, NOTCH4, CEBPB, ACSL4, CLPP, ITGA5, MUC1, EZR, NSRP1, ITGB2, PDE6B, EFNA4, ITGA7, MYC, MPG, IGF2, ABCA2, DBP, FGF8, DNMT1, CDC6, SUMO3, HPGDS, NR4A1, NCSTN, ESRRG, DAB2IP, NCF1, LCAT, MRTFA, LCOR, USP22, LOXL3, POMC, WNT1, NCF2, NFIC, IDH1, FASLG, RGMB, SLC9A6, LRP1, IRF2, ASIP, P2RY4, STK4, ITIH1, HIF3A, KDM3A, BTNL2, ADORA2A, RHOA, HOXA11, UBA1, ZBTB18, ACE, PLCG1, ACE2, PHLPP2, APBA2, RXRA, AIM2, SATB2, COL6A1, ADGRG1, MTOR, EZH2, B4GALNT2, TRAF3IP2, CHUK, USP20, STK17A, CCN1, UBQLN2, NR5A2, SMAD2, SIX4, EIF3E, AGRP, NPC1, ITGB1, ECE2, CREB3L3, COL4A1, GBP2, HRG, EHF, LAMC2, IL3, PTTG1, G6PC1, IFNGR1, CIP2A, HRH3, PDGFRB, RASSF1, LATS1, PSEN2, RET, AR, TXNIP, MED16, KPNA2, EFNA1, MPP3, ENTPD7, FMR1, STC1, GSR, RGS2, FOXA1, CBX7, TNFAIP3, ADIPOQ, F10, RXRB, UCP1, MAP3K1, STAR, RETNLB, ESRRA, RIPK1, BCL6, DUSP1, S100A9, CBX5, RORC, FGF7, GPX1, CREBBP, ZBTB16, SPRY1, FGF2, TRAP1, PTAFR, ATP8A2, S100P, POU2F1, HOXA10, SRRM1, CDK5R1, SMURF2, IFNB1, TLR3, IKBKG, EPHX2, TRPS1, H3C14, TUG1, MAP2K1, MLC1, MEX3C, TGFB1I1, ZNF496, PRKACA, FGB, SP3, CXCR3, ILK, RPS14, DERL1, YWHAG, NGB, ERN2, TCF12, RPL13A, MNT, TP73, LEPR, CYP2E1, SOCS3, RBP2, NGEF, NFKB2, IGFALS, SMPD3, PRKN, TSC2, APOC1, EGFR, ALB, TEK, NOX4, MFAP4, HNRNPA1, ST6GAL1, OLR1, FBXL2, EPO, CTSG, CLDN1, F11R, BAZ1A, RAG2, PTEN, USP1, P4HB, COL4A3, NR4A2, TCIM, DDX5, SIRT6, QKI, KITLG, MBNL3, RER1, FST, AKT1, ALKBH5, P2RY1, HSPA5, ICAM1, NDST1, GRP, CRP, SORCS1, HSPB2, IMMT, FOXM1, APOC3, NFKBIZ, ALYREF, CLEC4G, RORA, CTBP2, RC3H1, HAND1, RHOJ, PGF, MAFA, NCOA5, PDPN, WASF1, F3, PDX1, MOG, RARB, FDFT1, HOXA7, FOSB, PSMB7, AMBRA1, IL6R, IGFBP7, SPOCK1, NRAS, TIMP1, TNFSF11, NKX3-1, IFNG, LAMA2, ARF3, CLEC11A, SENP2, CYRIA, MMP12, DST, CMTM8, YY1, BRD2, VCAN, STIM1, AKR1B10, IL2, OSMR, HNF4G, SLC2A3, IREB2, RNF11, BANF1, CUL4B, TFAP2B, APOB, CENPN, MLLT11, VCP, EGF, SLC13A1, S100A2, BCLAF3, PRKG1, PIK3CA, DPP4, PDK1, MGAT3, TP53INP1, PTGER4, NOTCH1, RPS19, CASK, LTBP1, SNX27, IL18, CDC14A, AP2A1, ATG5, SERPINB3, WNT5A, HDAC4, PPP2R5E, ZFYVE16, PLA2G4E, FLT1, UCP3, KEAP1, ZFP36, ADCY3, TNFAIP6, TUT1, SMYD3, NSD1, SUMO2, HIF1A, HDAC6, USP8, YBX1, EGR2, TLN2, TXNDC5, STK16, SLC11A2, SAT1, PTPRJ, HDAC3, IL36A, BNIP3L, C1QTNF1, TYROBP, NR0B2, RNH1, CDH1, SLC8A1, PRR5, LAPTM4B, GIP, GH1, RBM17, MYOC, TGFB1, CD28, CEBPE, STRAP, DHCR24, APLNR, PRKCD, PSMD8, CHADL, TBP, WNT3A, ACOX1, FOXC1, PALLD, BCL2, XIAP, HAVCR1, VPS33B, RAB11FIP1, PLEKHA7, MAPK11, ALDH2, SDF4, ACVRL1, SLC22A5, THBS4, NOSTRIN, COL18A1, RIGI, NR1H2, ITM2B, F2, NAB2, NFE2, SAFB, USF1, EHMT2, CA9, SATB1, COL1A2, ARHGAP5, HP1BP3, PDIA6, HEMK2, MYO1C, ERBB2, VEGFC, HNRNPLL, CSF1, UBE2E3, ESR1, EDEM1, CETP, MAT1A, IL5, COL6A2, TICAM2, FCHSD2, GGCT, EIF4E, PECAM1, ECE1, IRAK3, GLB1, SPINT2, RBM3, NSD2, ENO1, BIRC5, FASN, TNFSF9, TOM1, ESR2, STAT6, CEBPD, JARID2, NLK, TNFSF14, ROCK2, SUV39H1, IGF1, SETX, EIF4B, CSF3R, SRSF1, IL10RB, EP300, ELANE, ITM2C, S100A4, HMOX2, ARNT2, PIP5K1A, SFTPA1, PSG1, MEX3A, DEPTOR, AHR, CXCL12, NFKBIA, TFAM, IL10RA, MECP2, DGCR8, MALT1, JUND, TP63, PRCC, CA4, GPR4, EHD1, LATS2, SLC34A3, ATP6V0A1, MAP2K7, PGK1, CDCP1, CR1L, IFNA2, CRB2, SMAD6, WDTC1, DDR1, VPS18, COL9A1, SH3KBP1, FGF21, ME2, TGFB3, TCF7L2, EPHA4, GMNN, RAB27B, PDIA4, NDUFAF3, KLF3, HM13, ZEB1, AQP11, IQGAP1, KLF10, SNAI1, ZMAT3, RIN3, SMPX, MMP1, TUBB1, RICTOR, LEP, ASXL2, PTK2, LTA, CSDE1, NQO1, DYNLRB1, PSMB4, MIA, ETV4, TFAP2A, SALL4, SCUBE3, SF1, SHC3, IKBKB, ITPRID2, SERPINA3, ADTRP, HMG20A, NFAT5, MAPK14, TNFRSF1B, PTPN9, STAU1, MCOLN1, KLC1, TBXA2R, S1PR2, FLCN, STAT1, S100A14, FN1, TET2, RELN, MAPK3, TEAD4, MAPK12, BCL2L1, ALDH1A2, CTNNB1, SMAD3, EGLN2, SIX2, FOXJ2, SMAD1, UGDH, OGA, MED1, IL11, EIF2B2, TSPAN15, NXF1, INS, NME1, DLC1, NFKBIE, ACKR3, SREBF2, ST8SIA1, PAX6, TLR9, TAFAZZIN, MYADM, STMN2, ITGB3, LRPAP1, LLGL2, MSI2, THBS1, NCOR2, ACTA2, MYCN, ADGRE2, ATP2B2, CCL2, CYP4A11, EIF4G2, BIN1, CXCL8, MAP3K3, SORL1, KLKB1, BMP2, BTG2, ABCC8, SEMA7A, TGM2, FOXP2, IVNS1ABP, GNA15, CYTL1, PSMD4, BARX2, SREBF1, NFATC2, GPI, AQP1, CD81, EFNA2, HIC1, MAP3K14, GRB10, POMGNT1, ENG, FDCSP, NCOA3, COMMD3, KCNJ10, KLF11, PML, CNTNAP1, NCOA2, TERT, BACE2, IL10, INPP5D, LCN2, ARCN1, THY1, PARK7, MEF2D, SCGB1A1, ATP2A1, POU5F1, CLN5, ASCL5, CSF1R, RELA, SFRP1, MBD1, GSN, THRA, PIK3R1, RND3, DEF6, PLP1, PKP2, FBLN5, KCNK9, TNFRSF6B, USP14, KDM6B, PTPN11, IL20, PICALM, IL13, RARA, MYO1B, LGALS1, IL1RN, LOX, DSCAM, MIF, HSD17B3, IGFBP2, FH, CGA, ERG, IGFBP1, AK1, FBXL20, TCF7L1, LAT, CD274, LHX1, S1PR3, HSD11B1, SRI, CHL1, WFDC1, CAMK2D, HNF1A, SFRP4, APP, LAMP2, ROR1, MAP3K5, DRD2, KAT2B, IL4, CTF1, VWF, KNG1, PDZD11, ATF4, APLN, ADAM10, SEL1L, NECAB3, MYBL2, PADI2, ELAVL1, PARPBP, ERCC4, NOXO1, HAS2, PARP1, XDH, C9, PTP4A3, SUZ12, MYF6, GDF2, FMOD, MYL2, TFAP4, ZC3H12A, SLC9A1, C7, PDGFB, SFTPC, IL17F, TENM1, APBA1, NSUN6, S100A8, SIPA1, KRT5, PGR, RBBP9, RGS10, THBS2, BDNF, VKORC1, A2M, SLC25A13, ELF3, NCOA1, DNAH8, PTGES, ODC1, ITGA9, SERPINB7, MAVS, ZMPSTE24, LTBR, ITGB8, PRKAG3, NAMPT, SFMBT1, SRC, MARCHF5, NHERF1, S1PR4, CAV1, ZFPM1, PSEN1, EDNRB, PROX1, APCS, PRKAA2, WDR4, KDM7A, TRMT13, DNAJB6, DCBLD2, TINCR, CCN3, TMSB4X, KLK1, ADA, AFM, TLR2, PRDM1, PTBP1, DLGAP1, MASTL, ERBB3, HFE, CSF2, TSPAN5, KRT14, SCX, FGF18, HMGA1, FZD8, PKD1, STEAP3, TSPAN10, SPP1, ATG7, OSM, GGCX, MTCH2, STK38L, KLF1, TSLP, RAD51AP1, SPRY2, ASXL1, CSNK1E, PDCD5, FKRP, COL2A1, MEOX2, FSTL1, CXCR4, TMBIM1, PKIA, ARRB2, SOX7, TRIM24, ANXA2, F5, EDN3, IL27, TCL1A, SFTPD, IL34, GABARAPL1, CDC73, LMAN1, RB1, FEV, APOA1, RGS18, HNF1B, IGFBP5, RRM2, CFB, LRRC32, COL3A1, MAPK13, INHBA, HTATIP2, GLI1, FFAR3, TNFRSF1A, JUN, DCN, HGF, CYSLTR1, TLN1, EGLN1, ATXN3, CCL7, RCE1, NFU1, GTF2B, PTGER2, THRB, PTGER1, RTN4, GSDMB, IGFBP3, ATP5IF1, SHH, SLC15A4, BMPER, HSPA9, HNRNPAB, DSC2, FBXO32, SAA1, CYP27B1, MMP9, FOSL1, SMARCD3, ATF3, TP53, FLI1, ZNF184, NFIX, CCN2, GRHL2, BAG1, LMNA, RBFOX1, TGFA, EMX2, RRAS2, AP2B1, SPHK1, HOXA5, PNN, MAOA, PIM1, PTPRG, BMX, COLQ, SH3BP2, DSTYK, GATA6, GPBAR1, RLIM, CCL1, PPIA, KLF2, MAPKAPK2, CDKN2A, IL15, CYP19A1, LRP6, NXN, VHL, DLX1, PTPN3, MAP3K4, RAF1, DUSP10, ATE1, SIRT3, STX12, BSG, ITGB4, GDF10, RAC2, CDKL2, RUNX1, ROCK1, PAK1, INHA, GTF2I, DYRK1B, PLAU, ETV6, CSF3, ACSS1, PRL, CLDN7, DIO3, IFNAR1, GNAS, DICER1, UQCC3, SULT1E1, BHLHE40, CHI3L1, TRH, SERPINF1, PPARGC1A, LY6E, CDK7, SRF, ALX1, NOTCH3, DNMT3A, APOM, SLC12A6, FBLN2, COL5A1, JUNB, ATF5, TSPO, LAMTOR5, VCAM1, PAX3, FGF5, TSPAN14, FOXP4, ZC3H13, FKBP10, RUNX2, ARHGDIG, FOXN2, MRTFB, HSF1, BRCA1, PTHLH, MGA, TNFRSF11A, AURKA, USF2, BID, NGF, SOX13, TSC22D1, DAG1

Column: Table_2.XLSX-T0_CT_DLCOc_UpStream-Unnamed_2
Caption: Click here for additional data file
Genes (1683): PPARA, CAT, RTN2, NFE2L1, NME1, ZNF451, THAP11, ESRP1, LLGL2, NOSTRIN, ID2, TIMP3, LCP2, RELN, RORC, CSF3R, ARF3, S100A2, LAT, FBXL2, ANGPT2, MRTFB, MAPK13, DNAH8, ILK, DYSF, LEP, LCN2, RXRB, JAG1, IFNB1, ADCYAP1, PRKCQ, SENP1, GRP, MTOR, CCR2, CLDN7, RPS19, HNRNPA2B1, CSF3, GPR174, MAP3K14, BCAP31, APOM, LAMTOR5, ERN1, TICAM1, IDE, CBFB, DMD, CARD14, RCE1, KAT2A, BHLHE40, GDF11, PSMD4, APLNR, MYD88, HOXD3, IL36A, FOXO1, CDC14A, LY6E, PTGER1, HSD17B3, TCF3, MAP3K4, SMPD3, ID1, SERPINF1, ERG, ACTA2, CIP2A, CNTF, USP2, RUNX1, HSD11B1, SCARB1, ZBTB18, EIF4G2, SLC25A13, F5, PPARD, MECP2, SCGB1A1, IGF2, SOX4, TGFB1, PIK3R1, TAF4, TCF4, VEGFB, NAT8, ITGB4, OSBPL8, CD274, FOXP2, KDM4B, GLB1, SNAI2, PLCD1, NR3C1, ITGAM, NR4A3, DMRT1, CFTR, TCF7L2, TP73, PRKG1, SMAD1, ADIPOQ, RAB11FIP1, CD28, HNF4G, S1PR3, ITGAV, GALNT3, VEGFA, HRAS, CALCA, SOX18, STK4, GHR, SIM1, ZBTB33, CRP, S100A4, FKBP5, LOXL1, TAF10, UPF2, MYC, RNF17, CDH4, RNH1, GLIS1, IL6ST, NEIL2, SLC34A3, P2RX7, MITF, THBS2, STX12, FCHSD2, INSR, E2F1, AKT1, HDAC8, TLL1, HOXD10, TGFBR2, APLN, FGFR4, IFNAR1, EPHX2, PRDM1, EFNA5, AGER, NR4A2, MEX3A, ENPP2, MYF6, ADORA2B, SLC30A5, DEPTOR, ATP8A2, TRPM7, KL, COP1, PTPRE, PDK1, OSM, IL9, GATA1, PRKCD, NCOA3, AGRP, ZNF184, INSIG1, LMNB1, NFATC2, TFAP2C, CENPN, CLCA2, PDIA4, IRF4, PDIA6, STAT1, ATF6, FGF2, FZD7, FOSL1, SRI, FOXA2, COMMD1, LGALS1, TUT1, EHD1, PLA2G4E, LRP6, KLF1, PIK3CA, E2F3, CCL5, AOC3, SP3, LONP1, NCF2, TWIST1, RLN2, FHL2, AQP1, PKD1, RCAN1, CXCR3, EGFL7, SIRT3, RBP2, RTN1, RGS10, TPM3, HNF1A, NFYA, CDKN1A, CTSG, GFI1, YBX1, FRS2, AIM2, FOXJ2, TNFAIP3, IL1RAP, MEOX2, TMBIM1, PNN, CSF2, SKIC2, MAT1A, STAT4, SHC3, PIK3CD, FH, BACE2, BID, GPR15LG, REN, SMYD3, MMP12, COL1A1, SUMO2, SLC2A1, APCS, CLDN3, COL9A1, NXF1, HPGDS, SLC52A1, EGFR, ANGPT1, ARHGAP5, ACE, TUBB1, BMP10, CDK5R1, ADAM12, MEIS2, OLR1, SERPINE1, HEMK2, MAFB, ROCK2, RELA, RLIM, ITGA7, IGFBP7, C5AR1, FZD8, RET, HMGA1, TP63, SLC2A3, GSE1, DST, C3AR1, ITM2C, DYRK1B, ITGB6, HOXD13, TLN1, EPAS1, EIF2B5, FMOD, THBS4, RHOA, EDNRB, APOA1, ENTPD7, GNA15, KDM6B, TM7SF2, MYO1C, SMARCB1, GIP, CCN3, TRIM28, MAP3K7, SH3BP2, BRD4, ADAM17, LOX, EGLN3, PADI2, HOXA11, MTA3, OCRL, NCSTN, PALMD, CAV1, SLC22A5, GLI1, RB1, SOX13, TLR9, CSNK1E, LDB1, ODC1, BMPR2, SPARC, TRAF3IP2, P2RY1, AQP11, CCL1, JARID2, SLC12A6, SNAI3, RER1, HOXA7, IL3, KLF10, INHBA, STRAP, TFAP2A, ARNT, HHEX, STEAP3, GPBAR1, TGFB3, CSF1, SMARCD3, SPI1, EFNA1, VCAM1, MALT1, SAA1, NECAB3, CEBPD, LAPTM4B, PRL, STS, RGMB, AKR1B10, ASXL1, VCAN, MAPT, ZMPSTE24, LRPAP1, CD40, EPHB4, CYP2E1, PTPRG, HFE, MYB, DICER1, HLTF, PARPBP, CYP27B1, UBE2E3, SUMO3, ATF2, CUEDC2, BTG2, MFN1, ESRP2, PLP1, DERL1, PRKN, PPARG, SOX7, CR1L, CFB, SLC11A2, FSHR, ELANE, B4GALNT2, ALDH2, FBN1, SUZ12, EIF4B, TGFA, PACS2, RALA, MGAT5, SLC9A6, ZBTB16, SMAD7, CSF1R, SDF4, TXNIP, PDGFRB, AKAP12, ST8SIA1, FOXC2, MZF1, ACVRL1, CREB1, AR, ADAM9, YY1, NT5E, NXN, ITGB3, PELP1, RXFP2, MDK, VWF, DDR2, TNFRSF1A, PPBP, RAD51AP1, FOXC1, CLEC11A, ARRB2, GRHL2, HAT1, PLEK2, NFU1, PLCG1, SETX, PSME3, SCX, POMGNT1, CD81, EGR1, MAP3K1, PPIA, BPIFB1, SRC, SNAI1, FBXW7, KLHL42, FN1, MTCH2, NR1I3, KCNK2, GBP2, INHA, IL17F, PRKCA, HSPB8, ING2, ACVR1, TRAF6, APP, NSD2, ESRRG, UGDH, TRIM2, FEV, CLCN3, MBD1, PDX1, CEBPB, STMN2, PTPN9, SPTLC2, WFDC1, SNX27, PKP2, PSMB11, BARX2, ITGA2, TET2, FGB, EIF2A, VCP, CCNC, TIMP2, RASSF1, WWTR1, SOD2, ACKR1, SIM2, BMP4, INS, SNRNP70, PTPN3, EEF1D, HTATIP2, DSP, RBM17, SYNCRIP, ACSL4, SFTPD, GLIS2, ROCK1, OTX2, RGCC, ATF3, SFTPA1, KEAP1, CD14, FBXO42, SOD1, APBA1, COMMD9, FURIN, BAG1, IDH2, COMMD3, MAP3K12, CTLA4, TFEC, SMG6, MEMO1, LRRC32, STAT5A, LATS1, FGF5, RAC2, HNF4A, PDE4D, ECE1, EIF3E, GTF2B, NOTCH4, IL13, SCGB3A2, CDC6, FTO, MSI2, ZFYVE16, LPA, CAMP, NLK, WDR77, MBNL3, BMP1, SKI, CREB3L3, ADA, ADGRE2, ERCC4, AFM, USF1, LIPE, PRKRA, RTN3, PTGES, APOC1, DCBLD2, TFRC, TNFSF9, ITGA9, CTNND1, C1QA, KDM3B, ST6GAL1, IGF1, ITGA3, MYBL2, NFKB2, BCL6, TYROBP, MAP2K7, JUND, NOS2, PLK2, ITPRID2, COLQ, PTGER4, NTN4, TCL1A, FGF21, DAB2IP, LTA, PGK1, PTK2, HOXA5, FGFR2, CDKN2A, NOX4, THRA, MLLT11, INHBB, PIGA, NFE2, THY1, NOTCH3, ITGA11, RBBP9, RBBP7, MED16, TNFSF12, S100P, CA4, TSPAN15, LTBP1, FAM3B, NFKB1, POU2F1, SKIL, CDC73, IGFALS, ECSIT, TRMT13, S1PR4, SGF29, HCAR1, NDUFAF3, PML, TRPM2, VTN, ESR2, SELP, AMBRA1, IL1A, PPP1R13L, CX3CR1, ZNF768, SMARCA4, ARHGDIG, GTF2I, NPAS3, CXCL8, TFEB, TWIST2, SNED1, VHL, DNAJA4, RYR3, LOXL2, EFNA2, GABARAP, AP2A1, BCLAF3, ITM2B, C3, PTPRJ, ACKR3, WNT1, BMPER, EZH2, CD40LG, PTH, IL4, PHLPP2, PTK2B, PRKAG3, SGTA, PARK7, BTNL2, ADGRF5, MYL2, ATG7, KPNA2, TLR4, IL33, CEBPE, IL1B, ATP6AP2, FASN, ABCC8, THRB, SMAD5, GABARAPL2, IL1R2, ZBTB20, ID3, CETP, IL6R, TWF2, TNFRSF11A, EPHA4, FLCN, CREB3, WASF1, IL22, HM13, MDM2, IL11, CCL18, BMX, S100A9, PRCC, CLEC10A, HOXA3, LGR4, NOTCH1, GATA3, OSMR, SELENOS, PPARGC1A, CTNNB1, BCL2, IGF1R, NCF1, CGA, PLAT, MYCN, ERBB3, IL20, PFKFB3, VPS18, KNG1, PSMD8, EIF4E, RUNX2, ZMAT3, AK1, NAMPT, TREX1, TP53, GABARAPL1, MASTL, IL6, COL2A1, PAX6, NFIC, IQGAP1, FLI1, KDM3A, ETS2, EGR2, FOXP4, ARHGAP31, FLT1, ITIH2, AURKA, ALOX12, APC, LASP1, SLC9A1, CXCL3, MPO, DPP4, TAF5, RAC1, FAS, IGFBP4, POMC, HNRNPLL, SIX4, LAMC2, CNR1, APBA2, PDCD5, SYNJ1, MAPK10, NR4A1, PLN, DGCR8, RBM3, PRDX4, PRKCE, COL4A3, HDAC4, BRD2, MIA, LOXL3, MAPK8, VIPAS39, GPX8, MUC1, NDRG1, POU5F1, SDCBP, RHOJ, JAK2, TSPAN17, MYOD1, ATM, ACOT8, TFE3, PRKCB, CHUK, PGAM5, CALR, TGFBR3, CCN6, SIGLEC8, KDM5A, TXN, ZNF106, CCN4, FGF19, DACH1, LEF1, UQCC3, SMO, LILRB1, PKM, UBQLN2, F2R, NOS3, IL11RA, GGCT, EMX2, S1PR2, RXRA, HRH3, CCN5, BANF1, MAPK1, RGS2, VDR, THPO, CYP19A1, IL17C, NR5A2, UCP1, B4GALNT1, TGFB1I1, AGTR1, BDKRB2, EHMT1, EHF, SUCNR1, MAPK3, MFAP5, RORA, NR0B2, RANBP2, EXOC8, SATB2, AP4E1, BDNF, ONECUT1, IL17A, AIRE, SCUBE3, C5, CLN5, ALDH1A2, TMSB4X, ABCA1, HOXC6, A2M, CAMK2D, CNTN1, PHIP, VKORC1, PROX1, GRB10, KLF4, CCND1, F2, DYNLRB1, NRXN1, TSPAN5, HDAC7, STING1, C1QTNF1, STAT5B, TBXA2R, DSCAM, JUNB, MOG, CCN1, DRD2, TPH2, TNF, PSEN1, ENAH, NR3C2, MNT, CRB2, LTBR, QPCT, SLC13A1, RPTOR, ANXA1, SPRY1, EFNA4, DNMT3A, SLC22A3, COL1A2, MYOC, RND3, NCAM1, IL17RA, PTEN, TNFRSF1B, TCF7L1, LPL, IGFBP2, ERBB4, SEMA7A, NRG1, TSC1, SIRT1, RUNX3, S100A8, CXCL12, NREP, PRMT1, NR1H3, RIGI, ETV5, NR1H2, EGF, CDKL2, TCIM, FKRP, HSF1, APC2, GSN, MYADM, JUN, PSMD10, SMPX, CHADL, BMI1, BSG, HDC, HDLBP, MTA1, SPINT2, COL3A1, NCOR1, CDO1, HAVCR1, TNFAIP6, CYTL1, TRIM24, LAMA2, SNCA, CD44, PRKAA2, CEBPA, HOXA9, PRDX1, PIN1, PROC, KCNE3, MAP2K4, CUX2, PAX3, DLX1, ADCY3, RETNLB, IKBKB, PDZD11, NFKBIZ, UPF1, TNFSF11, FOXM1, GATA6, FXYD5, CDK7, BNIP3L, SMAD6, P4HB, SERPINB7, DRAP1, GPR4, TNFRSF11B, GRN, KDM6A, LGALS3BP, CXCL16, MED13, FFAR3, MAOA, ARCN1, IGFBP3, IKBKG, TGFBR1, USP1, ATG5, LCOR, TSPO, MAP2K1, APBB2, NEO1, CEACAM1, IHH, SFRP4, ADRB1, IL10RB, HAND1, GRIN1, CRTAP, CTNS, MRTFA, EDN3, GH1, TFAP4, NFAT5, USP8, ETV6, RRM2, EHMT2, USP14, C7, DIO3, SOST, SPON1, SOX2, APOB, SMAD2, HMG20A, SEL1L, LIF, HMOX1, ZNF224, IDH1, GNAS, RIN3, C9, MEF2D, MYO1B, PGR, RECQL, PSMB7, SIGIRR, EGLN2, DUSP10, FDFT1, IGFBP5, IL2, EFEMP1, GATA2, ZNF202, STK38L, CALHM1, HNRNPU, ELN, NEUROG1, CHL1, SMAD9, FASLG, CHD1, CYSLTR1, ALX1, SGPL1, BAZ1A, SFTPC, ZFPM1, PMM2, ITGB2, OPA1, ITGA5, PICALM, SFN, FOLR1, SERPINC1, UBA1, ME2, MMP2, RICTOR, NDUFS4, NKX2-1, CNTNAP1, NSUN6, PECAM1, FSTL1, CLEC4G, ASCL5, ATP2A1, FGF7, SH3KBP1, SMAD3, ITGB1, RAG2, CAMK2G, ATF5, KRT14, FOXO4, SRRM1, CCL7, SLPI, AGT, NFE2L2, KLK6, NCOA5, KDM8, ARNT2, ADAMTS12, CTBP1, SERPINA3, SLC8A1, ACSS1, IL15, NRAS, STK17A, PTPN1, ISG15, HSP90AA1, PGD, SIPA1, TCF21, RGS18, SFRP1, RBM20, FAT1, MMP11, SPHK1, EDEM1, ALYREF, EPO, STXBP4, GDF15, IL27, AKT2, QKI, CASP8, TSC22D1, GPX1, OGT, FOSB, CCKBR, MAPK12, NSRP1, IKZF1, LATS2, FAM120B, FDCSP, ATP2B2, PIP5K1A, FOXQ1, YWHAG, TLR2, ALK, ITIH1, TSKU, PF4, ATF4, SAT1, IQSEC1, TNIP1, RALBP1, DMP1, FOXO3, MET, ENO1, TLR3, COMMD5, EZR, CD36, ABCA2, PTHLH, S100A14, WDR4, IL12B, PTPN6, TENM1, RRAS2, POFUT1, PTGER2, PARP1, GDF2, PTTG1, FGF1, WASF3, MAPK11, GGCX, SAFB, MAFA, NGB, TAF4B, MRGPRX3, PDE6B, GBX2, ANXA2, TGFB2, RETN, NFATC4, SENP2, ILF3, PTGS2, SOX9, ZC3H12A, CSNK2A1, GAST, NGFR, CDH1, KDM1A, ADGRG1, RBFOX1, PRRX1, ABCB4, HSPA5, NET1, THRAP3, BCL2L1, ANTXR2, INPP5D, SERPINH1, NEDD4, ACVR2A, LGALS3, KLC1, ITGB8, IFNGR1, MTA2, MAPK14, MPP3, POU2F3, HSPA4, HP1BP3, KCNK9, ZEB2, CMTM8, DHCR24, PAX5, SMARCA2, MYO6, VPS33B, FOXF1, DSC2, SPRY2, SFMBT1, IL18, CTCF, ASIP, HDGF, PPP1R1A, LBP, HIC1, CTF1, GPD1, TSLP, GPI, ESR1, ECM1, ZEB1, IPMK, AZGP1, JAK1, BCL3, KLF6, FOXF2, DLC1, YAP1, TXNRD1, ATIC, BRD7, STK16, CASR, TRAP1, GJC1, NFKBIA, EP300, DSG3, HBG1, ETV4, MFAP4, KLF11, TOM1, SALL4, APOC3, ECD, GALNT6, MAVS, ZC3H13, P2RY2, HBB, BMP7, SRSF1, KITLG, IRF1, STAT3, FOXP3, SULF2, KAT2B, H1-2, TSC22D3, CBX7, NDST1, CLPP, OGA, TSPAN10, ATE1, ETS1, PCYT1A, STAT6, ZIC5, SETD2, CD38, HSPB2, PLEKHA7, PDCD10, BCR, PLAUR, TCF12, SNRPA, TUG1, STK11, XBP1, ERBB2, SPP1, IL23A, PTBP1, NPM1, TINCR, DLGAP1, NR1I2, GSDMB, SELPLG, PRNP, ELF4, IFI16, COL6A2, P2RX4, G6PC1, PTCRA, CA9, IL34, ELF3, SOCS3, TLN2, GRM5, COL6A1, GATA4, POSTN, ADORA2A, RAB27B, HMOX2, FST, ACOX1, ACE2, PGF, ROR1, PRR5, LCAT, F10, FBLN2, IRAK3, PAK3, WT1, NOXO1, TERT, SUPT16H, SP1, PLCB1, S1PR1, CLIC4, HNF1B, CBLL1, MIF, MGA, TRH, EDN1, TNFSF14, ALB, HIF1A, SMARCA5, TP53INP1, ATXN3, PTBP3, IGF2BP1, AHR, BIRC5, SREBF1, EGLN1, IRF6, LAMP2, CSDE1, USP38, FOS, IL1RN, ELAVL1, HNRNPAB, ZNF496, VEGFC, IGFBP1, MGAT3, LHX1, NPC1, KLK5, DUSP1, IVNS1ABP, NLRP2, GCG, MCOLN1, NR2F1, NFKBIE, NBEAL2, SPZ1, PTPN11, CHI3L1, LAMA4, HRG, RHO, PPP3CA, BIRC3, STXBP3, WNT3A, MAP3K5, SLC15A4, ADGRV1, BTBD7, COL18A1, ALKBH5, SRF, ZFP36, IFNG, WNT5A, FOXN2, GMNN, MCAM, PRKACA, SULT1E1, RPS14, AP2B1, ATP5IF1, PITX2, IMMT, STC1, ADM, FGF18, DCN, COL10A1, USP22, RANBP10, TICAM2, PTP4A1, ESRRA, SIRT6, NEDD9, LMNA, HPN, TMEM79, CDKN2B, NGEF, RPL39, HDAC3, PDPK1, KLF3, CDK5, IL10, GFAP, SLC40A1, ICAM1, PDLIM2, DNAJB6, TSC2, SPDEF, PAK1, EIF2B2, DAG1, ERF, KDELR1, FGF3, THBS1, FKBP10, TNFRSF6B, REL, SMAD4, NPR1, KLF2, TFAP2B, PTAFR, CXCR4, SMYD1, HOXC8, SGPP2, NOCT, ID4, NFIX, SEMA3A, SYVN1, HAS2, PTP4A3, PDGFB, P2RY4, SERPINB3, UCP3, CDKN1B, LMO2, TGM2, IL37, SUV39H1, RELB, LRP1, ASXL2, PDPN, PLK4, FMR1, NAB2, NPAS1, COL5A1, NSD1, PKIA, SIX2, RTN4, TEAD4, PLD1, CYP2J2, PDGFC, EFNA3, HP, CTBP2, TEK, CALCB, HOXA4, SMURF2, DDX5, SORL1, BRCA1, XPO1, MMP8, IRS1, SP100, SORCS1, RARA, PRDX2, CDH2, CST5, MBD2, ACO1, FXN, MMP1, NR1H4, FGFR1, SDHB, RIPK1, GSK3A, NOTCH2, XDH, TIMP1, KCNJ10, ERCC3, CYBA, LMAN1, WDTC1, STIM1, MEX3C, MAP3K3, SATB1, USP20, COL4A1, PEMT, PIM1, PCSK9, RARB, PDE4A, F11R, HBEGF, FBXO32, PTH1R, RC3H1, MSTN, CX3CL1, ATP6V0A1, MAPK9, MPG, FBLN5, CYRIA, HDAC1, LEPR, HGF, MTTP, SNRPB, DEF6, ADAMTS1, TAFAZZIN, PPP2R5E, RAF1, IRF2, NQO1, CTNNA1, MMP9, MLC1, PROCR, PSEN2, SREBF2, KRAS, APOE, ITGBL1, HOXA10, RARRES2, MARCHF5, PPM1A, NCOR2, VIM, GSR, NCOA1, DES, RBBP5, CLU, CUL4B, CDCP1, TSPAN14, CCL2, DSTYK, KRT5, PAF1, DBP, PSMB4, LDLR, TBP, TRPS1, MC4R, HSPA9, H3C14, HTT, FOXA1, NKX3-1, EDNRA, PLG, CCN2, DDX17, RPL13A, HIF3A, ELOVL3, BRAF, NGF, AFAP1, HR, GAB2, ARID1A, SPOCK1, PCGF2, ECE2, KLKB1, KDM7A, ADTRP, MAPKAPK2, SF1, HDAC6, BIN1, FBXL20, PLA2G2E, HSPB3, USF2, F3, FGF8, MED1, IL10RA, STAR, DDR1, PALLD, CARM1, CYP1B1, RNF11, ENG, SCD, IREB2, HMMR, CREBBP, TXNDC5, CASK, IFRD1, PRKAA1, SOAT1, BMP2, CBX5, SHH, PSG1, TAL1, ERN2, ALOX15, STAU1, CYP4A11, IL1R1, DNMT1, TFAM, NCOA2, ADAM10, IL5, KLK1, PLAU, CLDN1, MDH1, GDF10, HNRNPA1, NHERF1, BCKDK, UCHL1, XIAP, MKNK1
